Paper: PMC9998499
Source: Rummagene, which extracts columns of genes from supplementary tables. Genes are given as human symbols even where the study used another organism, and not in the table's order.

Column: Table3.XLS-qpcr_primers-Unnamed_0
Genes (6): KLF9 GEMIN2 ZCRB1 GAPDH DLAT CDKN2A

Column: Table1.XLS-S1_Gene_list-Genes_participating_in_copper_homeostasis_and_cuproptosis
Genes (20): DBT SLC31A1 COX17 NLRP3 NFE2L2 FDX1 CCS SCO1 PDHB ATP7B DLAT COX11 DLD PDHA1 ATOX1 GLS CDKN2A ATP7A MTF1 LIPT1

Column: Table1.XLS-S1_Gene_list-Genes_related_to_copper_homeostasis_and_cuproptosis
Genes (95): ALMS1 GNAI3 PSTPIP1 KIFAP3 SLC35A3 MOB3B DHFR2 PRPF18 FRMD4B C1QL3 MEAF6 SNX4 PI4KA ABCD3 EHBP1 PHF3 GEMIN2 PPP1R21 VPS53 BCAS2 TMEM139 MBLAC1 PIGK AKAP1 SRBD1 ZNF644 KRCC1 RNF141 CLPP BORCS6 GADD45GIP1 SEMA5A RDH13 AGBL3 TIPARP CWF19L2 CNST HLF FOXO3 PAWR IFITM3 ZCRB1 CETN3 CENPQ PEX1 MMUT AHNAK UQCR11 MON1B SYDE2 POT1 UGCG CYB5A POU2F2 C9orf72 INKA2 SPAG9 WASL BCL2L11 CALCOCO2 LRRC40 CCDC15 LRRCC1 CAPN7 CDK11B HRG N4BP2 CD8B KIAA1217 PHF23 FASLG PIK3R4 COX18 PRIM1 RAD23B SF3A1 EVI5 ACADM KLF9 NIPSNAP3A PTPRD UNC50 ORC3 TBX21 TTC21B ENTPD5 PLEKHA6 GEMIN5 NDOR1 HADHB USP12 BCKDHB NOC3L CHI3L2 TAOK3

Column: Table1.XLS-S3_DEGs-gene
Genes (845): CENPQ SYT13 RAVER2 AP1M2 PPP1R3G KIFC1 KIF4A PPP1R14D CDC20 FCGBP ARL4C FBXO5 WDR76 ERLN RCC2 PLTP CDCA8 DUSP9 SSX1 MSI1 PLPP2 BTNL9 ASPM CSAG1 KCNK5 WASF1 MOB3B PRR7 SLFN13 CD109 OXCT1 TTC39A FZD7 CSF1 MUC5B PLCD3 CDCA5 HROB SRC AKR1B15 PHF19 RGS2 KEL CASP2 CRHBP MMD CHST3 LINGO1 C8A HTRA3 DDX11 KRT80 TRIM47 SKA1 DLG3 ADAM9 GLYAT PRIM1 CHGA PRTFDC1 FCN2 RRM2 CLDN4 GRB7 ARHGAP11A MSC GCGR ANLN TSC22D3 ABCA8 ITGB4 MISP ME1 CEP85 CKS2 FOXM1 CHML CFHR4 MCM4 TTLL4 AACS MCM5 MAPK12 ANXA10 TRIP13 TMEM65 FSCN1 CCNF SAA1 CENPH REXO5 GCA SEZ6 FLNA CENPM NXPH4 RGS1 OPRPN NPTX2 B4GALNT4 SDS IKBKE HSPA6 C12orf75 RBBP8 UBE2S SLC2A1 CARMIL1 CYBB SERPINI1 F9 TOR4A TRAIP EIF5A2 DBN1 PBK HAVCR2 SGPP2 CDKN1C IGFBPL1 PAGE1 C4BPA TUBB4A KIRREL2 DCDC2 ASF1B RPSA2 CDT1 CHST11 PLEKHB1 PNMA5 SCRN1 MAGEC2 CFHR3 MUC1 FBLN1 CA11 MCM7 FZD1 LGALS9 SLC2A5 GNMT NNMT CRACR2B PAFAH1B3 WDR54 TGFA GTSE1 CRYGS PLEK SPINDOC KIF18B HNF1B TTK SLC1A2 HBA2 BUB1 MELTF UAP1L1 SNX7 B3GNT5 EGLN3 MFSD6 ERP27 PTK7 IL4I1 CCNB2 ADH4 DDR1 CFTR ARL6IP6 GSTM1 CTAG2 TMEM201 GPX8 NPNT EXO1 BHLHE41 MKI67 SLC7A1 FMO1 CXCL6 TES MCM3 LAPTM4B IQGAP3 PLXNA1 LAIR1 SNAP25 TTC36 TM4SF1 TUBB2B CDC7 PLAU LMNB1 HID1 ADH1B FOXJ1 SLC1A5 REN LAMC2 DNASE1L3 TMEM100 PLCB1 CLIC3 HGFAC SMC4 RRAD PLXNA3 LAMB1 LARGE2 FAM241B AP1G2 SCD5 JPT1 MAGEA3 SLC7A8 PITX1 SLC41A1 RBPJL TPGS2 MELK KRT20 PLA2G2A IL18 FKBP10 MT2A RMI2 ELFN1 SLC6A8 GPX7 SLC44A3 AMIGO2 CENPA INAVA MBOAT1 TFF1 RENBP LPAR2 NCF2 ORC1 SEL1L3 TYMS CHTF18 PRR15 SLC25A24 SFN APOBEC3B NEK2 CYP2E1 P3H3 NRM TFF2 NBL1 YEATS2 TUSC3 GTSF1 STK26 NRSN2 HMMR UNC13D BAMBI SLC25A47 EVC CHEK1 BMF SMOX PHLDA2 CST1 CENPF EZH2 TSPAN15 MYBL2 DAB2 PTTG1 BICDL1 DTL CBX1 PRSS2 IFT52 PRSS3 LRIG3 PRR15L MAD2L1 ARHGAP39 STX3 TINAG RBP2 FANCE PLAC9 EPS8L1 PAGE2 TMEM158 BAK1 EPHB6 CAPS ANXA2 NEURL3 SPINT1 LMNB2 SEMA6A ABCC4 ATP1B3 GNPDA1 S100A14 LEPR COL9A2 EPB41L2 SEC14L2 RHNO1 CTHRC1 TKTL1 SOX4 H2AC25 RASEF CHAF1B LPCAT4 TCF19 SFXN3 ADGRG1 CYP3A43 HIC2 NFE2L3 PLGLB2 GPRC5B ENO1 RAP1GAP VTCN1 B3GNT7 TRNP1 IGF2BP1 COX7B2 KCNQ1 FDCSP GPT CTSV MMP14 FCGR2A DUOX2 EPS8L3 PLBD1 LIF CDC6 TEAD2 CDH24 CDK1 QSOX1 RAVER1 CEP55 TMEM51 KIF20A HEPACAM CD7 ETV5 FGFR1 PRR11 STK39 FOLR1 CDC25B DNMT1 UGT1A3 RPL39L HPX LIN9 SLC16A11 FBLIM1 HPD CYP39A1 VNN2 TROAP PTGFR ADGRD1 POLE2 TMPRSS3 SPRING1 TTYH3 SLC1A7 TMEM54 KIF11 PKM LTB GLIS2 PKIB BCL2A1 BSPRY PNMA1 PSRC1 SLC6A6 P3H4 PCK1 ESPL1 TUBA1C CXCL8 RCAN3 CYP8B1 TNFRSF21 CENPW GUCA2A CACNG4 SLC7A7 ARMCX6 KPNA2 PTAFR CSTPP1 TPX2 AFP CCDC24 FGD3 ACYP1 SPARCL1 ISYNA1 CXCL5 CYS1 NUF2 POF1B ARMCX1 NCAPH S100A11 TGFB1 HILPDA HPS3 MEP1A SPATS2 UBE2C GPNMB ARHGEF2 ESRP1 POLD1 CDS1 ELF4 PLAUR CA9 CAPG REEP4 PTGS1 DUOXA2 MAGEC1 COL9A3 CYP1A2 CYRIB PMEPA1 SLC75A1 B3GNT9 ACTL6A CYP2S1 MUC20 NCK2 CYP2C9 SPRED1 FCN3 ZWINT GPD1L ENO2 OGFRL1 SLC36A1 PCLAF PDP1 NCAPG CDR2L HAMP MCUB MAP7D2 DYRK2 CTH SULT1B1 POU2AF3 PGAP4 DMKN CYP1A1 LAMA5 PRKCD FOXN4 NMB TRIM71 PKP3 CTSK ASRGL1 PLA2G7 ENAH TMEM132A SLC6A13 PLK1 HMGA1 NT5DC2 GCNT3 PPT1 G6PD ANO9 BIRC5 MNS1 TMEM237 RAB25 CTNND2 MAPK8IP2 ATP1A1 HOMER3 MAGEA6 KIF12 APLP1 KCTD17 MSH2 CNTRL EPCAM RAB34 RNF144A LIMCH1 ITGAV H2AX SOX9 ZSWIM5 NDRG1 TRIB3 SPP1 SLC13A5 PDE7A TONSL HIF1A MOGAT2 HENMT1 BACE2 SOX12 TACC3 GTPBP2 DSCC1 RFC4 MTCL2 SPC24 CDC25C SLC34A2 FMNL2 ZNF292 ARMCX2 GPC4 ASPG CRMP1 FLNC SOAT2 CCNB1 KRT17 INCENP CENPL SMARCD3 FCER1G SPINT2 FAM133A COL2A1 GSDME SCPEP1 EMILIN2 MLLT11 TYRO3 KNTC1 CDC42BPG APOA5 CDK19 TMED3 MAGEA12 FAM117B TPBG CRYBB1 CDK4 HPR COXFA4L3 LTO1 MCM2 LAT2 TMEM156 TNNC1 OLR1 PARD6B CENPU SFRP5 CIB2 IGF2BP2 NAALADL1 SCAMP5 FABP5 ECT2 SKA3 MMP9 OLFML2B CDC25A JAG1 PLP2 LIMK1 DKK1 SH2D3A NIBAN2 SULT1C2 ZBTB12 MAEL MROH2A PAPLN G6PC1 NSD2 LRRC8B RAB3IL1 GAL3ST1 OLFM4 CNDP1 TRIM45 SYK PAQR4 MMP7 MTF2 TNC TM4SF20 OLFML3 CAPN6 GLYATL1 PROM1 PAGE2B TNFRSF18 ENTPD2 KIF23 AURKB MACIR NCAPG2 TREM2 GADD45G CDCA7L MCM6 TK1 CHST4 CPA2 CCL28 PNMA3 RECQL4 PFN2 HJURP LILRB4 MNDA LPA UHRF1 LPCAT1 MARCKS SLC27A5 NAP1L1 CXCL1 PIGS SULF1 GINS1 TOP2A NCAPD2 HKDC1 PTGES GINS2 CYP4A22 ZNF532 DEPDC1B C6 SLC38A1 MAGEA1 SLC45A4 CHST2 SLC16A3 FJX1 NEMP1 BCL9 TOP6BL UBE2T MUC3A RGS4 CD5L DSC2 INHA MICAL1 LAMP5 NAA40 HMGB2 BTNL8 SLC7A10 SERPINE2 COCH ITPR3 AGR2 IMPDH1 MEST MMP12 HLA-DQB2 LECT2 PDCD1 ITGAM AKR1B1 NDC80 GPLD1 LDAF1 CHST1 CBX2 UCHL1 C4orf46 PAQR5 CYP3A4 PNCK FGD6 IGSF3 B3GNT3 BLMH MIS18A STMN1 DNER PSPH OSBPL3 KCNJ11 IGSF1 GFRA1 BAIAP2L2 CRABP2 CDKN2A S100A9 RASSF8 ANXA13 C1orf116 DRAM1 DSG2 NDN ALOX5AP TMEM243 BCORL1 TMC4 ABCC1 NAT2 NCS1 ETV4 SPAG5 PPM1H ETNPPL BMAL2 GLS UPK3A E2F1 RHOV POSTN TAT MAP3K21 AASS LRRC1 BICC1 CYP2A13 TUBA3C RACGAP1 RBL1 TNFRSF11B CCDC9B SPC25 TTC22 MAGEB2 SPHK1 EEIG2 CPVL CEP131 RHBDF2 KRT19 EPO CDCA4 CLGN ANKRD1 LHFPL2 NCEH1 CLDN10 TLCD3A MDFI APOF DCAF4L2 HSD11B1 ACSS1 TMC5 GPT2 ALOX15B DLGAP5 ALOX5 SULT1C4 CLSTN1 SCTR TMC6 MRC2 TMEM44 PFKFB3 TMSB10 SINHCAF RAD51 KIF2C NUP210 CYP2C8 WNK2 COMP PI3 TUBA1B MMP11 SLAMF7 PKMYT1 HOXB7 CLCF1 PRAME C9 BUB1B FAM111B FGFR3 DCXR XRCC3 CDCA3 HP ARL14 RNF24 AGRN RASSF3 RAD51AP1 SH2B2 PIP4P2 IFT57 ZNF468 S100A6 PM20D2 ZNF28 PFKP SLCO3A1 CLEC3B LLGL1 DRD4 ELOVL7 SPDL1 DBF4 COXFA4L2 FAAP24 CDC45 ZIC2 TEDC2 SAA2 ZNF83 ARID3A DTX3 NUDT1 CD24 ITGA3 TMIE CDCA7 MEX3A CDKN3 PYCR1 SLC6A9 GREM2 HAUS6 MAPK13 PRSS22 NTS

Column: Table1.XLS-S16_Intercellular_Communication-name
Genes (45): SELL CD80 ITGB2 CALCR IL6 CD6 IL10 MSTN MPZ TIGIT SPP1 PROS1 VEGFA PSAP MIF IL1A LTA THY1 TNFSF13B CD40 SEMA3F IGF1 L1CAM VTN CRYGC FN1 CDH1 PTPRC EGF LIFR AGT PVR IL4 THBS1 ESAM NPR1 OCLN CSF3 IL2 NAMPT CD99 FASLG CDH5 PTN PECAM1
